Source: Rummagene, which extracts columns of genes from supplementary tables. Genes are given as human symbols even where the study used another organism, and not in the table's order.

Genes (209): AURKA, CFAP119, TMEM185A, LIN7B, MYADM, PNCK, TSHZ3, MAPK3, EBP, H2AJ, MAP2K1, TBC1D16, RIMBP2, PDZD4, CDH22, ACSL4, DLG3, TIGD7, CELF5, FTCD, CACNA1F, GALC, RPUSD4, PCDH8, CRIP2, MC4R, RTF1, SMIM45, MAPK8IP2, XRRA1, DEDD2, ARHGDIA, GABRA5, ULK3, EFL1, ZNF540, LIN52, ZNF628, ZNF567, APP, FXYD7, BICD1, PCSK1N, PRPS1, DZIP1, FLOT2, ELL, LRRC28, PPFIA2, DISP2, TLK2, SCARB1, GNB5, SYN1, TSPAN19, RALGAPA1, SLC2A11, CDCA5, PIP4P1, FMNL1, TIMM50, RTN2, ATXN7L3, INSM1, KATNAL1, RANGAP1, CDIP1, TAC3, TTC7B, TNK1, LTBP2, PLPPR2, CLCN4, LSM14B, KCTD2, AR, PRKCG, OSBPL8, NETO2, ANKEF1, KLF16, FKRP, PSMD7, XYLT2, SYNDIG1, RAI2, MEX3B, TMEM97, HTR2C, MAPK1, QTGAL, SHISAL1, SCML2, GRIN2A, TGFBR3L, TP53BP1, CAMSAP3, GABRB3, CARM1, XRCC1, CIPC, AMFR, NRIP1, ZNF582, ADAMTS10, DHRS11, PIN1, PRPSAP1, CSNK2A1, NDFIP2, CTXN1, PRPS2, ZNF562, TTC9B, ZNF714, GID8, RGS6, GPN3, GATD3, SLC16A7, TOMM40, CPNE7, VRK1, LRP3, TEDC2, GNB1L, NPTXR, MEIS3, H4C16, SPHK2, ELAC2, PPM1F, TFE3, CABIN1, ST8SIA3, ANKRD29, CKAP2, CLDN6, LRRC37A3, CACNB3, CYB561, ZNF726, PRSS36, SLC39A6, SIRPA, XPNPEP2, CDON, GSG1L, TMED3, PKMYT1, YJEFN3, RHBDL1, REXO1, ASIC2, RTL9, ASB7, AMDHD1, PIP5K1C, TMED6, URB1, GNAZ, ZNF521, SNAP29, BEAN1, ACTN1, GCH1, SPINT2, HAPLN4, NUDT4, THAP10, HDAC5, GRIA3, NAPA, FBXW9, CAPRIN2, JMJD6, SIAH3, LMTK3, ZNF774, PVR, ATP23, MINAR1, FOXK2, LZTS3, UNC45A, XIAP, VSTM2B, ATP6AP2, ZNF592, HIPK4, MEAK7, ZFP3, LARGE1, CDH3, MSL3, ARHGAP32, KCNQ2, PNMA3, PRKACA, MOCOS, DTX1, GAS7, HLF, KISS1R, RTN4RL1, CALB2, PAFAH1B1, CCDC177, DENR
Column: elife-70779-fig8-data2.xlsx-Raw_enrichment_results-Unnamed_1042
Caption: of the adjusted p-value of each term. See also Figure 8—source data 1 and **Figure 8—source data 2**  Enrichment results of the genes in the consensus module (colored ‘turquoise’)

Genes (211): KCNN4, PRDM10, CRHR1, RCCD1, SYNGR4, VPS51, ANKRD27, GABRG3, NPAS1, MMP17, UTP14A, SYNDIG1L, NEU3, SLITRK5, CSTF1, USP25, TRIM72, USP10, FAM219B, CCDC106, SPTBN4, FHOD3, EFL1, PPM1F, KNSTRN, SLC8A3, TMEM132E, RAP1GAP2, BRMS1L, MGRN1, OPA3, DENND5B, CASK, KLF16, SLC8A2, SRPRA, BRI3BP, ZNF562, KCNQ2, UBE2L5, STK35, PAK3, GABRA5, SHANK3, DDX54, RPS6KA5, SULT2B1, ZNF667, WDR24, PIM2, CILP2, KCND1, ARNT2, CSNK1G2, MINAR1, CLPTM1, FOXRED2, PRKCG, CACNG8, UBE2O, SCO1, FAM216A, NAB2, SLC5A3, TAFA2, SRXN1, CLEC4G, TNPO2, HCCS, CABIN1, TERF2, APMAP, SPATA7, ATF7IP2, SLC35G6, SGSM2, PDHA1, PACSIN2, CBX6, DCAF12L2, COX10, CYB561, ZNF48, N4BP1, VSTM2B, NEDD4L, GALNT16, PDZD4, ITPKA, MRPL42, ELK3, ABCB9, ZNRF1, DBP, NUP88, CATSPERG, KLHL13, CMTM1, ZNF280B, TOMM40, PJA1, XIAP, PCNT, CERS3, ZNF174, SUCLA2, ATP2B3, ZWILCH, P2RX6, DCAF4, MOCOS, ZNF675, AIRE, NUDT21, RTL9, ANGPTL6, ZDHHC22, SGSH, RPUSD4, TBC1D25, PCDH20, TRAPPC2, DNM1L, MAFG, RAB40B, FZR1, ZNF526, TANGO6, TM6SF2, PRPS2, TBC1D24, WBP11, SHFL, EFNA2, TEDC1, SLC6A15, DMKN, HAS3, TTC39C, TPX2, AREL1, MAP1A, ZMYM3, HS6ST3, HROB, ACSL4, SULF2, MYO5A, DNASE1L1, PPP1R3F, PHLPP2, SNAP25, RNF152, TP53RK, MFSD11, ACE, DHRS13, ZNF213, ADAMTS5, UNC45A, RAB2B, H2AJ, ALPK3, SBK1, ARMC7, C19orf73, BCR, REX1BD, CCDC120, CACNG5, WDHD1, SUGT1, EEF1A2, FBXL19, PDCD2L, SELENOV, ZNF829, SNAPC2, SENP8, C19orf12, PLD3, DNAAF9, TAF4B, BCL11B, MATK, ADCYAP1, SYT1, ELAVL3, ZC3H7B, RND1, RTL10, DPF1, ADGRL1, RTL6, SLC16A7, CPEB1, ELAVL1, CLDN6, RUNDC3A, YIPF2, SPATA2L, ADORA2A, MMD, TM2D3, HSFX1, ELK1, CACNA1G, MRM1, SS18L1, KITLG, SARM1
Column: elife-70779-fig8-data2.xlsx-Raw_enrichment_results-Unnamed_1043
Caption: of the adjusted p-value of each term. See also Figure 8—source data 1 and **Figure 8—source data 2**  Enrichment results of the genes in the consensus module (colored ‘turquoise’)

Genes (209): R3HDM2, ARVCF, CYGB, APC2, ICAM5, ZNF653, SLC9A7, QPCTL, PPTC7, PNCK, CLPTM1, SEZ6, RPAP1, NTRK3, OXGR1, ZNF263, FHOD3, TBCD, RTBDN, CSNK1G2, TAFA2, RPAIN, NUDT4, JPT1, ISM1, ARHGDIG, PPP1R37, EID2B, GSE1, RPP25, KPTN, PPFIA3, ADPRM, SYP, SULF2, TM9SF4, ACE, DESI1, WBP11, TSPAN19, PITPNM2, GRIPAP1, SH3KBP1, CD99L2, NUP50, RCCD1, CACNG2, CDH2, SMARCA1, FKBP11, TGFBR3L, TIMM29, GLYR1, TMEM121B, BICDL2, RAD51D, NOB1, FBXO34, GNAZ, LIN7A, L1CAM, CABLES2, CDH7, CPEB1, ZFP1, ATP6AP1, FOXRED1, ZFYVE1, ZNF689, ZNF93, NGB, FAM171A2, CTXN1, P2RX5, CEMIP, PRC1, RRAD, TRAPPC2, EEF1A2, ADAMTS10, MSL3, MED6, ENTPD6, PYDC1, CCNE1, ENTREP2, ZNF286A, TEKT5, LPIN2, ADORA2A, ATRN, RIT2, SPHK2, GGN, CLEC16A, LYPD5, UNC13C, TMUB2, SLC1A6, NIPA2, FLOT2, SPINT2, LTBP2, SCRT2, FANCA, CDK17, STMN3, CYP46A1, CHTF8, ZNF181, BTBD2, TPBGL, ZNF521, EPN1, CKMT1B, ULK1, NONO, AP1S2, CA10, CILP2, TMC2, DGKE, NOTUM, CACNG4, AP3B2, NTN4, LRRC37A, PLCXD1, CNMD, CABIN1, TTLL1, C19orf12, ZNF681, POLR2A, APBA2, LTBP4, ZNF821, FAM209B, CFAP410, HUNK, ZNF597, CBLN1, MNT, PROSER3, ZNHIT2, DCAF12L2, SGSM1, TOX4, SLC39A9, DCX, PPM1H, TK1, USP27X, PIN1, TM2D3, SULT1A2, ACACA, GRP, NALF2, SRPRA, CHAF1B, OGFOD1, FAAP24, HIPK4, ATP6V0C, SEC23A, TTC8, ZNF630, GSK3A, MFSD12, MBOAT7, ZFR2, KLHL1, FBXL16, RITA1, ACYP1, KCND1, GPR68, AMN1, ARNT2, ZFP28, KCNB1, NUDT15, PARP6, NCAM2, STK26, RERG, CA11, HSPH1, ZNF585A, AACS, STX1B, PAK3, APLP2, CBX7, WDR13, NOG, ZNF280B, SLC26A11, BAHD1, YARS2, MEIS3, TMEM59L, DZIP1, WDR44, KCNJ14, FDX2, LCTL, CCDC47
Column: elife-70779-fig8-data2.xlsx-Raw_enrichment_results-Unnamed_1044
Caption: of the adjusted p-value of each term. See also Figure 8—source data 1 and **Figure 8—source data 2**  Enrichment results of the genes in the consensus module (colored ‘turquoise’)

Genes (210): MCAT, PGS1, SCN4A, ELAVL1, HOMER2, SMARCA4, BICD1, PDPK1, SCAF1, ZNF285, GRIN2D, CES3, RASL10B, PYGB, ZNF106, NAGPA, DMWD, CUX2, PUS1, RAD51, BTBD2, SV2B, DGKE, PEX26, KCTD1, FTSJ1, PBX4, CCNE1, TIRAP, MEI1, SULT1A1, WDR88, VPS35, PITPNM3, ZNF213, RAP1GAP2, SENP3, TMED8, PIM2, RMI2, AKAP8, CATSPERG, KPTN, MIS18A, FNDC3A, TFE3, SIRAL2, SPATA2, EML1, PPFIA2, SCAMP5, HPRT1, CACNA1F, ALDH1A2, ZNF69, OCRL, DBP, PDZD4, DOK6, ZNF570, FOXRED1, HTR2C, NHSL2, TVP23A, SGSM1, ZNF30, DNASE1L1, ZNF317, GPATCH1, HLCS, EXOSC6, MZT1, C16orf95, AP1S2, KIF3B, CFAP119, RIOX1, ARF3, PSMD7, TMEM132B, RAP2A, SYNGR1, GIT1, TUBGCP5, GGA3, QTGAL, NMRK2, REXO1, TSHZ3, ATXN7L3, ZNF66, CCDC47, TRPM2, MAP7D2, NUDT4, HEATR3, LTBP4, PRPS2, ZNF668, FDX2, AREL1, RBBP7, VSTM2B, B4GALT6, PSMC1, PTGIS, APP, CYTH2, APAF1, NOP56, CDK16, CLCN5, RERG, DET1, AKAP1, MEIOC, SPRED3, PIP5K1C, CAMKK1, MXRA7, KLHL26, ENDOV, NUMBL, SHFL, TTC19, MC4R, MTRFR, KLHL35, MACROD2, DACH1, SNAPC2, ZSCAN5B, TRPC5, GRIPAP1, PCDH8, FARSA, BCR, PGAP6, ADAMTS8, CAPN1, HS6ST3, ADORA2A, NUP93, PLEKHD1, KCTD17, PRC1, PPP1R37, UTP4, DPY19L2, AP3D1, GNAZ, CDKN2D, PTPRO, NPHS1, TTC9, ZNF470, CCDC88C, GNG13, SEZ6L, ASMTL, FAM110A, LILRB5, TRAPPC6B, ARL17A, CELF4, PLBD2, ZCCHC12, AKAIN1, IFT38, SLC35F4, B3GLCT, DLG3, TLNRD1, TIGD7, DYRK1B, PPP1R12C, MMD, PKP2, KPNA2, DNAJC5, AP3B2, INHBC, MRPL42, CEMIP, GABRQ, RBM23, DHRS13, STRC, TCF25, AAGAB, SYT4, PPM1H, SMARCA1, GID8, ADISSP, AMDHD1, CCDC188, STMN3, RAE1, NSMCE3, CIC, FUT1, NKPD1, MAP2K4, TADA2A, CELF6, VAT1L, ESRRB, GDI1, RAC3
Column: elife-70779-fig8-data2.xlsx-Raw_enrichment_results-Unnamed_1045
Caption: of the adjusted p-value of each term. See also Figure 8—source data 1 and **Figure 8—source data 2**  Enrichment results of the genes in the consensus module (colored ‘turquoise’)

Genes (208): GAREM1, VPS33B, ST8SIA2, TIGD3, GGN, FLYWCH1, AKAP1, RSPO4, GOLGA8H, KIAA0753, LENG9, EEF1A2, PDCD2L, LMTK3, SNN, MZT1, PSMC4, ZNF14, DNMT3B, ELAC2, DPY19L2, GH1, NSF, MRPL42, EPX, OTUD5, KIF21A, RORA, ACYP1, MATK, ZNF263, DNAJC5, KLHL13, GTSE1, TRAPPC2, WIZ, SLC6A15, RAI2, BRAP, RIT2, C19orf12, PDE4A, OR7D2, ARSG, MAGEL2, MYPOP, NLRC3, ZNF174, FLRT3, ZNF430, STARD5, CBLN2, RTN4R, OXGR1, CARM1, FBXL19, FXYD7, SPRING1, CHRNA7, CTXN1, RTL5, BTBD1, TOX3, ADAMTS10, URB1, JMJD6, PTPRO, GDPD5, ZMYM3, WNT10B, CCDC120, PPP1R3E, CDYL2, CLEC16A, ATP2A3, ALG1, GRB2, ELK3, ZSCAN5A, MARS1, TIRAP, SYAP1, SLC9A5, PMEPA1, PLPPR2, EEF2, ATP6AP1, IPO5, HPS4, AP3D1, ARK2N, CORO6, ARIH1, CABIN1, ZNF287, ARMH4, FBXO31, MAP3K9, ASMT, CA11, FRY, SLC2A11, TUBA8, KIRREL3, ZNF512B, GLG1, MC1R, EIF3C, GPI, MGAT3, DKC1, DHDH, ZNF540, DUS1L, P2RX5, DNM1L, PAFAH1B3, NUDT11, SAMD15, PGBDF, NANP, KLF16, PTPRA, IL13RA2, PPP6R1, PRSS8, EVL, CDADC1, CALR, JSRP1, CIPC, EGLN2, ORC6, BLOC1S3, RAB11FIP3, SEZ6L, BCAS4, PGRMC1, HTR2C, HOMER2, USP27X, LRRC57, GALNT9, ANGPTL6, TMPRSS6, FBXO33, PRMT1, KICS2, LRRC37A3, USP11, SEZ6, TIMP2, CDH2, RYR1, DGKE, EPB41L3, BCR, OPCML, ADAMTS5, CLUL1, CKMT1A, OCRL, ARL2BP, TMEM132C, DNASE1L1, CALM1, FXR2, PLEKHA5, SLX9, NAPA, DUSP14, SMIM17, EIF1AX, FBXO22, TTLL12, CCDC177, PNMA3, KLF5, BAIAP2, TRIP11, MAP2K5, ANKRD27, CACNA1H, RNF152, ZNF878, SBNO1, ANKS1B, UPB1, PVR, MESP1, PABIR2, RUNDC3A, GCHFR, CRTC1, ARHGAP36, NTN4, TTC3, NIP7, SYNE4, KLHL1, B4GALT5, ADAM11, CDC25B, SREBF2, PORCN, AARS1, ACOT4, NKPD1
Column: elife-70779-fig8-data2.xlsx-Raw_enrichment_results-Unnamed_1046
Caption: of the adjusted p-value of each term. See also Figure 8—source data 1 and **Figure 8—source data 2**  Enrichment results of the genes in the consensus module (colored ‘turquoise’)

Genes (206): ZNF597, ADCYAP1, CSNK1G2, RGS9, ICAM5, ZNF667, BRSK1, PRR19, MZT1, ADORA2A, XPOT, TOMM40, FAM174B, CACNG5, MAP6, CARM1, KCND1, CCT8, PNMA1, GSPT2, LHB, SYNJ1, B9D2, CANT1, RTL8B, WDR44, SCML2, UCHL3, MOCS3, DACT1, SLC25A45, ATP6AP1, TDRD12, DMKN, VPS26B, STX1B, MESP2, KIF5A, PLD6, TMEM191B, ST3GAL2, AP1S2, PACSIN2, GABRB3, ALKBH6, LRFN5, HECTD4, ZNF74, BFSP1, ZNF714, PEAK1, ZNF317, SIPA1L3, GPR173, B4GALT6, BLOC1S3, TPX2, NECAB3, SLC12A6, KL, YIPF2, WDR45, DEGS2, SLC8A3, NTS, GNAO1, NOVA2, CABIN1, EVPL, STK24, BTBD1, METTL22, CAPN12, SGSM1, ARSL, MPPED1, TRIM69, RMI2, BLTP3B, SLC39A6, ZNF559-ZNF177, ELAVL1, JPH3, SLX4, SPATA2, RDH13, ARK2C, TM6SF1, NMT1, RNF43, KPNA3, COX10, GGNBP2, HDIP1, DYRK1A, WDR13, ZNF772, MBNL2, RAB22A, CA12, ZFR2, PNMA6A, ZNF181, MEX3B, ESRRB, CNKSR2, ADARB1, ZNRF1, GLT1D1, CX3CL1, STEEP1, CITED1, POLE, LRRC36, TUBB3, UBL4A, TMEM74B, NTN4, ZNF93, SYT4, STK26, SPRED3, PLEKHA5, DDN, MBTPS2, PVALEF, PIGQ, PANK2, AP1M1, DDX55, SV2B, KLF5, COG1, ZBTB7A, AMDHD1, RELCH, ELAVL3, WNT3, KREMEN2, TRIM72, TTC7B, OTUD7A, CAMKK1, GIT1, ELFN2, LINGO3, UBE2G1, TSPOAP1, CCNE1, NETO1, AHSA1, SHBG, TMEM200C, NHSL2, MN1, TBC1D3L, KICS2, LGMN, SLC22A17, LOC122526780, BRCC3, CERK, YARS2, FAM171A2, NF1, PCSK1N, FUT1, ZC3H7A, BOLA2, CMAS, DCAF4, TERF2, NDN, TIGD7, ZDHHC22, VPREB3, CPT1C, FASN, AKAP1, KIRREL3, KLHL13, HOMER3, ZNF563, TPSB2, CDK17, SAMD10, ADSL, AVP, HAUS2, RHOV, HPS4, RAD23A, RNFT2, ZNF512B, HCN4, MARK4, XPNPEP2, SKOR1, RBBP7, ZNF546, DBP, CENPN, SLC2A13, STMN3, ZSWIM9, MFSD11
Column: elife-70779-fig8-data2.xlsx-Raw_enrichment_results-Unnamed_1047
Caption: of the adjusted p-value of each term. See also Figure 8—source data 1 and **Figure 8—source data 2**  Enrichment results of the genes in the consensus module (colored ‘turquoise’)

Genes (206): RHEBL1, CMIP, GRIN2D, RAB37, LZTS3, LPCAT4, RAB40C, GABRA5, CDKL5, OPRL1, ATP2A3, TM6SF1, KITLG, EFNB3, SLC16A2, RPRML, ACTR6, SEPTIN6, IFT38, SLC6A4, ZFYVE1, REPS2, CLIP3, CREB3L3, P2RX6, ZNF493, DMKN, SULT1A4, KCNG1, UBL4A, CMAS, ZNF410, ATF5, DHDH, FANCM, PROSER3, FAAP24, NKRF, NETO2, PNPLA3, ZNF407, BCAS4, PDXP, MED31, UCHL3, FBXO27, MAGIX, EXOC3L2, IL11, FOXK2, MTMR4, FSCN2, SLC25A14, DNAJC28, GNG7, SORD, IRF2BPL, TTLL1, TFE3, CCDC92, ASPHD2, ZNF780B, PNMA6F, CLPTM1, EXOSC6, TM9SF2, DNAJC5, ST8SIA2, EIF2S3, PIP4K2C, POLR2C, ALKBH1, RAP2A, RPS6KA5, SNRPN, EFL1, RNF43, ZFP28, CHAC1, BTBD2, GAREM1, SPNS2, RYR1, PGAM5, GPATCH1, PYDC1, XPOT, ABAT, SUGP2, ZNF653, GRIK1, THYN1, HRK, DAAM1, HSD11B2, CHGA, TMEM132D, TRAP1, CA11, MRTFA, B3GALT5, GNS, ADAM20, POLR3F, SYAP1, LRRC28, PTCHD1, SGSM1, UBE2I, XKR7, LINGO1, LIN7B, FLCN, TNFRSF11A, CITED1, ST8SIA1, G6PD, VAPB, TMEM200C, OR7D2, NLGN4X, DPF1, TSPOAP1, AP1G2, NPTN, NBEA, FAM156A, XBP1, RNF24, TK1, NACC1, PCSK1N, YIPF2, PTPRM, SNN, GPR179, EPS15L1, SYT5, MEGF8, PCNT, DGAT2, ATCAY, CHRNA7, UPB1, NOB1, RBM12, ZSCAN2, TIMM29, ZNF426, SETBP1, TMLHE, APAF1, ST8SIA5, OR2C1, HERC1, LRRC37B, LRRK2, FBXW9, CACNG4, MOCOS, WARS1, RNF157, CORO2B, PKMYT1, ZNF774, ZNF668, ZNF682, ELK3, ZGLP1, ERCC2, MEIOC, TP53AIP1, TMPRSS9, RPH3A, ZNF30, ZCCHC12, MRM1, DGCR6, HS6ST2, ATP1A3, DLEU7, ADAMTS10, RSL1D1, ZFP1, FKBP1A, LMO7, AMFR, VAC14, AMDHD1, PKP2, PNMA8A, HS3ST3B1, KLHDC4, CBX8, TCEA2, IQSEC2, TMEM62, KLF5, TMEM63C, SCYL1, PIM2, ACBD4, RTL8C, TBC1D22A, ZNF549, TSHZ3
Column: elife-70779-fig8-data2.xlsx-Raw_enrichment_results-Unnamed_1048
Caption: of the adjusted p-value of each term. See also Figure 8—source data 1 and **Figure 8—source data 2**  Enrichment results of the genes in the consensus module (colored ‘turquoise’)

Genes (206): GPR68, KIF21A, RAI2, PSMD12, ZNF843, ADAT1, ANKRD24, BAIAP3, ZNF174, ELK3, ZNF473, TIMM29, CD276, RAB3D, FDX2, DBNDD1, ADAM11, LYSMD4, SEZ6L, MAST1, ACACA, SLC7A4, HPS4, CLDN6, GSPT1, CDH13, ZNF208, JKAMP, MCAT, ZNF574, IL17RA, NUDT21, SPRY3, CANT1, TMEM255A, ANKS1B, GALR3, LRP3, SEPTIN6, PCCA, TIAM1, GART, IPO5, IL34, CHP1, NRXN3, RAB40B, CTU2, AP3D1, SMIM10L2B, DOK4, CARMIL3, RAB12, SPINT2, RBBP7, UNC45A, CNFN, DUOX2, ADNP, NAA20, GNPTAB, PTPRM, TCEA2, MARK4, SLC25A17, SNURF, CCNDBP1, C19orf73, ASXL3, RIOX1, DKC1, RNF43, GABRG3, CBX4, SLC35E1, RHBDL1, ARHGDIA, NUDT4, LANCL3, ZNF780A, ANKLE2, ZNF529, EIF1AX, LOC102724594, ARMC6, GNS, DDRGK1, GPR173, GRK3, OPRL1, NPIPB12, FADS6, TP53AIP1, CPEB1, CSNK1G1, KIRREL2, SYP, NPEPPS, MDGA2, BRSK1, TFF3, TMEM186, IER2, CYGB, UBE2G1, CIPC, CHD3, WDR88, GJD2, SLX4, CAPN12, HDHD2, IDH3A, SGSM1, LRFN1, CALB2, DIRAS1, TUBA1B, GPATCH1, RLIM, EPOP, ZNF317, NKPD1, PNMA8B, HEXIM2, NF1, UBE2S, WDR25, PRNP, CCDC120, GPC3, RNASEH2B, NKRF, CNTN1, POLR1G, FGD1, GNG7, RIMBP2, FAM174B, ACAD8, ZNF626, CYP24A1, PDK3, DTX1, TTC19, WNT11, ZNF416, ZNF426, CYTH2, MYCBP2, OTUD5, STS, MTMR4, SIRPA, FAM161B, MYBBP1A, PRDM10, TULP2, ARK2N, LMO7, TXNDC11, PHF20, LHB, PPM1E, GNAS, MOV10L1, PGRMC1, ALPK3, GALR1, UCHL3, ARHGEF25, KREMEN1, MOAP1, PRSS8, ZSCAN2, ADCY9, UPK1A, SAMM50, C17orf100, STK26, NMRK2, SCG5, ZNF69, SHFL, CDK17, MED6, ITFG1, ST8SIA1, RHOT1, SNX32, FBXW8, ATP6V0D1, IKBKG, RAI1, TBC1D30, PIM2, ANKRD27, ZNF470, ZCCHC2, C2CD5, TM9SF4, EXOSC6, ATP2B3, DCLK1, NGB, DGCR2
Column: elife-70779-fig8-data2.xlsx-Raw_enrichment_results-Unnamed_1049
Caption: of the adjusted p-value of each term. See also Figure 8—source data 1 and **Figure 8—source data 2**  Enrichment results of the genes in the consensus module (colored ‘turquoise’)

Genes (208): TMED8, MPP1, SULT4A1, SPNS2, ZFY, TSPYL2, MTMR4, RINL, CENPV, PDE4A, SLC37A1, TPTE2, TTC9, MN1, CDT1, SMIM10L2A, MYCBP2, XK, AFG2B, MOCS3, COQ6, TIMM50, SLC66A2, INTS6, OGFOD1, SCML2, ACOT4, BLOC1S3, DEDD2, GPC3, PRPH, SHROOM2, LRRC28, DHPS, ZNF592, ZNF91, SLC23A2, OBI1, SHD, GRK3, MAP3K10, RTN1, RTF1, KCTD2, NECAB2, MAZ, TRAP1, NKRF, DOC2B, NTRK3, PIF1, ZNF66, ASB7, TADA2A, KPNB1, KPNA2, CDIN1, EFTUD2, MTCL1, JMJD6, FOSB, CTCF, AP3B2, THOP1, C11orf68, PDCD2L, PHKB, TMEM191C, PDYN, HPRT1, PPP1R3F, GVQW3, APLP2, CACNA1A, RHBDL3, CORO7, L3MBTL2, MMP17, TDRD12, DKC1, C20orf203, PIP4K2B, ZXDB, PANX2, FMNL1, VAT1L, NRIP1, ICAM5, WDR24, ZNF382, RBFOX3, ARK2C, TBCD, SHISA9, SLC2A13, TESC, SMG8, LOC102724594, CLTCL1, APAF1, PPM1E, PRSS36, USB1, BLTP3B, VAC14, CCDC88C, C2CD5, UBR7, ALOX15, MAGIX, AURKA, GGN, DNAAF9, GLB1L3, TFE3, TBC1D30, TOM1L2, MIS18A, TBC1D16, IL11, SCARB1, SYNE4, SLC5A3, LRP3, DACT3, KRABD5, SEZ6L, NEXMIF, ZNF559-ZNF177, ZNF213, KCNAB3, PARPBP, ZNF628, CDK17, CLIP3, IFT38, PPFIA3, DLGAP4, MAFG, LIN7B, ZBTB7A, RNF113A, BCAT1, ZNF562, SOHLH2, DNAAF2, NALCN, ASPHD2, STK24, SEPTIN6, CA11, WIF1, OTUD5, DNAJA4, TMX3, DHDH, LANCL3, CFAP61, LMO7, ERCC2, PNCK, RBM11, PRDM10, PHLPP2, BEGAIN, GABRB3, CNKSR2, SMARCA4, ZC3H7A, SEL1L, RASL10A, LRRC37B, RCCD1, MAPRE2, ZNF526, EDN3, PMM2, DDX54, TMEM121B, INSYN1, CPNE6, ZNF749, FMN1, CALB2, ENTREP2, UNKL, SLC25A42, ZSCAN29, ANKRD54, RTL6, NTN4, ASGR1, PHLDB3, DIRAS1, ZDHHC22, REPS2, JSRP1, ZIK1, FBXL16, PPHLN1, FARSA, C1GALT1C1, MED26, CTIF, GLCE, KCNC3, CLCN5, PLPPR2
Column: elife-70779-fig8-data2.xlsx-Raw_enrichment_results-Unnamed_1050
Caption: of the adjusted p-value of each term. See also Figure 8—source data 1 and **Figure 8—source data 2**  Enrichment results of the genes in the consensus module (colored ‘turquoise’)

Genes (212): TTC9B, ALPK3, CTXN2, PRMT1, LIN52, DENND6B, SEPTIN5, STOML1, YEATS4, ANKS1B, ITPKA, N4BP1, DLG4, C17orf75, KRAS, PPM1E, CDYL2, GLB1L2, DCAF11, TMC2, URB1, INO80C, PYDC1, NMT1, ZNF714, USP27X, HSDL1, ZGLP1, PEX26, TMEM63C, HNRNPL, TMEM272, QTGAL, SGSH, XBP1, ACTR6, TMEM255A, UNC79, SPC24, WIF1, RAE1, TUBGCP4, PRC1, ALOX12B, ZNF821, CALR, ARMC7, MEIS2, SAMD15, TSGA10IP, TRIP11, HPRT1, RPH3AL, SLC17A7, TMPRSS9, TM2D3, CCDC106, MAP3K14, ZNF575, OR1F1, NUP50, FGF14, SLX4, APLP2, MESP1, CDS2, PHLPP2, GNG13, CBFA2T3, RHOT1, CCNA1, ST8SIA5, ZNF530, CDKL5, GARIN5A, ATRN, RBM11, NEFH, THOC5, RHOXF1, YPEL1, SLC16A8, LASP1, TULP2, MTFMT, DYRK1B, FBXO27, ADCY9, NOTUM, KLHDC2, ANKRD24, ADNP2, TRIM37, PRICKLE1, BTBD1, ZNF829, CBX8, ZNF675, GID4, MAPK8IP3, LSM14B, ATP9A, GLTPD2, RITA1, SPIN2B, XK, GSK3A, CHRM5, DYM, GDPD1, ARL2BP, CRABP1, PNPLA5, NUDT10, CCDC144A, ASPHD2, ADAMTS8, GALC, MAP3K9, MFSD11, XIAP, FBXW9, TM9SF2, ZNF529, MAGEE2, RSL1D1, RAI2, TP53TG3D, SYP, MRTFB, CARMIL2, BRCC3, MPHOSPH8, ALKBH6, EXOC3L2, KIF23, PDZD4, USP7, VN1R1, CCDC120, ZDHHC15, LHB, MMP15, STRN4, USP25, FBXL16, SPATS2, INSM1, BCAT1, BORCS8, GABRA5, PABIR2, RTL1, QPCTL, WDR4, SHFL, AMDHD1, SEZ6L, CDKN2D, ELAVL3, DNAJA3, ZNF554, OBI1, KCND1, CAPN5, IGF1, HCCS, ZSWIM4, TMEM38A, RTN2, CERS3, NDFIP2, ZNF181, SLC9A6, AACS, LRRK2, UBE2S, NRIP1, APAF1, B4GALNT1, ULK1, NECAB3, ASB12, ZNF556, MN1, RALBP1, FSD1, SIX4, PIN1, CLIP3, FBXO21, SEPTIN6, MBTPS2, FXYD7, DUSP14, FAAP24, NDRG3, MYCBP2, SP6, HOMER2, C19orf73, GPI, CALB2, ALOX15, ARSG, DOK6, ZC3H7B, DYNLT3, NSMCE3, CHAF1B, PNMA1, PRRT2
Column: elife-70779-fig8-data2.xlsx-Raw_enrichment_results-Unnamed_1051
Caption: of the adjusted p-value of each term. See also Figure 8—source data 1 and **Figure 8—source data 2**  Enrichment results of the genes in the consensus module (colored ‘turquoise’)

Genes (206): GGT7, RTL8B, B3GAT1, PAFAH1B3, ZNF843, FKRP, XRCC1, SHFL, CLIP3, ZNF780B, ARVCF, NCAM2, VPS35, ELK3, RAB39B, RHBDL3, PLD3, TRMT6, PNPO, NDFIP2, WDR88, COG1, SLC26A11, NOS1, ZNF681, MSL3, HPS4, ZNF134, LIAT1, ZC4H2, GABRG3, UPF3B, RAB22A, HDHD2, TMEM255A, YBX2, NUDT11, VPS33B, OTUB2, HSP90AA1, NTRK3, PSMD7, TM7SF3, ZFP64, ASPDH, SPRED1, NIPSNAP1, TRIM37, ZNF628, TGM1, HAPSTR1, SCML2, BAIAP2L2, PSMD11, TK1, L1CAM, PUS1, USP25, PCCA, LRFN1, ADISSP, EPN1, TMEM132B, LTK, GSPT1, TEF, NOP56, ZNF416, ZNF382, MPND, PLBD2, SRC, PLPPR2, CORO7, NRIP1, TBC1D3L, OPA3, KCNH3, KATNB1, LRRC49, SPATA7, ARHGDIG, CARM1, KCNMB4, TUBA8, YEATS4, MAPK1, ASB7, TP53BP1, OBI1, VAPA, XBP1, ANKS1B, SIM2, PLD6, AHSA1, LHB, XIAP, SLC25A15, ZNF592, CYP1A1, RS1, PABIR2, ZXDB, PDCD7, GNG13, SLITRK1, CBX4, HAPLN4, ADAMTS8, GLTPD2, CACNA1F, ZNF778, GOLGA8H, ZNF30, MESP2, JPT1, NGB, DMWD, GRIPAP1, FGF13, FAHD1, TLE5, FXYD7, DIRAS1, UPK1A, ZNF821, TRAP1, ZNF875, FMNL1, CFAP20, SHD, MARK4, ASPHD2, LIN7B, PARD6A, STAC2, MAGEE1, MAPK8IP2, ATP6AP2, PDE4A, NT5DC3, ALOXE3, LIPG, SAMM50, ZNF493, DUT, ALKBH5, ZNF263, ANO4, EIF1AD, RGS6, MARCHF9, PSPC1, MINK1, CENPN, SLC12A6, USP9Y, CDIP1, KRAS, SYNDIG1L, IFNAR1, AKAP8, CRHR1, SS18L1, CACNA1H, SCAF1, CHRNA5, BLTP3B, PPFIA3, CPT1C, SIN3B, PUS7L, SIRAL2, NAPB, CDIPT, ZNF653, CBLN1, U2AF1, YPEL2, TLE6, ATP7B, PTCHD1, PARN, DCAF12L2, RASL10A, TEX30, ZNF410, WDR45, RAC3, CNTN1, LGMN, VCPKMT, ICAM5, RAD23A, SLC39A6, PAK1, RTTN, SHC2, SLC38A6, GDPD1, ADAD2, CLUL1, OPCML, TSPAN7, BTBD1
Column: elife-70779-fig8-data2.xlsx-Raw_enrichment_results-Unnamed_1052
Caption: of the adjusted p-value of each term. See also Figure 8—source data 1 and **Figure 8—source data 2**  Enrichment results of the genes in the consensus module (colored ‘turquoise’)

Genes (208): BMP2, MIEF2, MGRN1, MN1, YIPF2, CYP24A1, PTPRR, ZNF726, DHX40, MOCOS, GLG1, SOCS7, CPNE7, SYT3, MADCAM1, SLC5A2, CDC25B, ALKBH1, MED9, DNAJA3, FRMPD4, BLTP3B, SREBF2, LRP3, NR2E3, NPAS1, AP1M1, PRR15L, OPCML, YPEL2, MAP3K10, CRHR1, APP, ARHGEF9, GINS3, CCDC106, FSD1, NUP50, PITPNB, CDK17, DYM, NACC1, TIGD7, FDX2, TTC8, CDKL1, ZNF653, TMEM117, LTBP2, XPNPEP2, IRGQ, ZIK1, CDC50B, MED21, PTGR3, ZNF582, THOP1, NDFIP2, VPS53, ZNF441, CST6, GGA3, COPS2, MYPOP, CABP7, OTUD7A, PROSER3, HSP90B1, TIMM50, FBXL20, CDKN2D, MAGED4B, SHANK3, DCAF12L2, KREMEN1, CDKL5, MINK1, SEZ6L2, RPS6KA6, TANGO2, SPRING1, CAMTA2, PPM1F, GSPT2, TM6SF2, FXYD7, RRP1B, TLE5, FAM161B, APBA2, SLC17A7, ZFY, CDIN1, LIN7B, PTPRA, PDHA1, DDX24, GNA11, USB1, CPLX3, NF2, CHRNA3, ZNF793, GDPGP1, CDH13, TMEM132C, TMEM255A, C17orf75, PGAP6, ZGLP1, NALCN, TM6SF1, TM7SF3, LRRC37A, TFE3, SMG8, CYP27B1, CHGA, RTL8C, TM2D3, RABGGTA, SS18L1, MESP1, ALPK3, ALG11, NEURL4, SV2B, TSLIG3B, CHODL, DCAF4, DUS1L, HSFX1, PDXDC1, AQP11, SLITRK5, DGCR6, HIPK4, ZNF567, ATRX, ZNF529, WFDC1, MYO5B, RPAP1, ZC3H12B, TPSB2, SKA3, ZNF551, KSR2, PRR19, CDK5R1, GFOD2, TMED8, NAPG, MEIOB, SEMA6B, JOSD1, RAB37, IQSEC3, RTL8B, GRIN2A, HEATR3, DMKN, ENDOV, VPS26B, ZNF208, GTSE1, AP1B1, ERCC2, C1GALT1C1, PPP1R3F, TBC1D16, ACTR6, DDX3Y, OCEL1, GNPTAB, PSMD7, KCNMB4, HES7, ATP6AP1, CABLES2, LPIN2, SHISA9, PRPF40B, SLITRK1, CANT1, KBTBD6, MAGIX, QPCTL, ZNF839, ACOT9, ADCY9, DYRK1A, SYNDIG1, PPHLN1, NNAT, HACD3, MAP1A, EFNB2, CACNA1H, ATP6AP2, SLC9A7, ORC6, MMP24OS, GALNT9, DNAJC28, C19orf73, ZNF473, PRMT1
Column: elife-70779-fig8-data2.xlsx-Raw_enrichment_results-Unnamed_1053
Caption: of the adjusted p-value of each term. See also Figure 8—source data 1 and **Figure 8—source data 2**  Enrichment results of the genes in the consensus module (colored ‘turquoise’)

Genes (208): C19orf73, GRIA3, RTN2, DMWD, SLC66A2, TRAF3, MAGED4B, EID2B, SGSH, LANCL3, ATL1, COQ6, LZTS3, TOM1L2, RASL10A, NFE2L1, PSMD3, ZNF711, CDH8, DYRK1B, SLITRK1, NTRK3, FAIM2, ACTR6, KCTD14, MEAK7, PITPNB, SENP8, GRB2, CLTC, USP27X, NECAB2, NOP9, NPHS1, RNFT2, TBC1D22A, KBTBD7, CELF5, RAB22A, NELL2, HDIP1, SPPL2C, MPPE1, MAP2K1, LIPG, ZNF671, ADAMTS5, OCRL, TIPE1, GDPD1, RTL8C, ZFYVE1, CKAP2, FGF9, FHOD3, EIF1AX, FASN, ZFP28, GNAL, FAM156A, TVP23B, KLK5, KDM5D, PROSER3, CHRNA7, AMER1, KREMEN1, PRRG3, UQCC1, ZNF875, MED21, TNK1, APOOL, BBC3, APMAP, GLYR1, SIRAL2, APAF1, NALF2, NOVA2, IER2, GPI, CBX8, ASIC2, PRDM15, ZNF878, ACYP1, ZNF382, CLTCL1, SMIM10L2B, NPTX1, FADS6, PPIP5K1, CNFN, NCAM2, FAABTP, GLT8D2, RS1, ATP23, PSMC1, RFC5, DZIP1, CCDC157, VSTM2B, VPS39, ACR, BMAL2, ECSIT, RUSF1, CCDC120, EPN1, MEIS2, ST8SIA2, TOX3, CILP2, VPS26B, ZNF556, JPT1, PRICKLE1, SPATA2L, PRPS2, TNFRSF13C, NEFH, NUP88, SLITRK5, SAMD15, THAP11, MBD1, NALF1, ENTREP2, SLC25A14, ZNF829, PDXK, DTWD1, MOAP1, MESP2, CPT1C, ZNF540, GID8, EPOP, ZNF280B, OR2C1, ATF7IP2, MRTFB, KCTD13, RAB40C, CDK16, UBL4A, MMP15, CORO7, AKAIN1, RRN3, HCN2, GART, MEGF8, CARM1, PARPBP, GLT1D1, RTN4R, HEMK2, FGF14, SCAF1, VSTM2L, UBE2I, MPND, ERC1, NPTXR, GARIN5A, AP5S1, GLG1, NRXN3, THYN1, CDK5R1, MTHFD1, ZSCAN2, SYP, ULK3, TIMM29, CASK, GEMIN4, DDA1, PPFIA3, EPS15L1, POLE, PPP4R4, UPK1A, C17orf107, VAMP2, TPSB2, TMX4, CABP7, ZNF91, LYPD5, RASGRF1, ZNF530, ZNRF1, ARHGDIG, LRRC37A2, CDIP1, RASGRP1, SYNGR3, GNPTAB, FDX2, GAL3ST3, ZNF774, TTC9B, SPTBN4, PDE4A
Column: elife-70779-fig8-data2.xlsx-Raw_enrichment_results-Unnamed_1054
Caption: of the adjusted p-value of each term. See also Figure 8—source data 1 and **Figure 8—source data 2**  Enrichment results of the genes in the consensus module (colored ‘turquoise’)

Genes (205): UBXN6, DOC2A, HIPK4, BMAL2, CHMP1B, SLC9A7, GLOD4, ESRRB, PTPRS, MGRN1, MTRF1, SMIM10L2A, ARHGAP36, TIAM1, THRSP, EIF5, TXNRD1, CALM1, NYNRIN, SMIM10L2B, PDHA1, RACGAP1, PNMA8A, ZNF587B, DCT, DZIP1, ANKRD34C, ZNF592, CNFN, ZNF222, ZNF711, UNC13A, ASB12, FOXK2, G6PD, WDR45, CFAP20, DNAJA3, RBM12, RBFA, GTSE1, UTP14A, ZNF57, QPCTL, PPP1R3F, HRK, XIAP, RPAIN, RIOX1, NOMO1, ACAD8, NTHL1, EEF1A2, PGAP6, TAOK3, ZFP1, DPF1, AFG3L2, FAM156A, PUS7L, TMEM132E, TEKT5, ZNF470, FAM174B, MYPOP, PLCB1, ENTPD6, WNT5B, PTRH2, SLC5A3, BAIAP2, SLC27A2, PACSIN2, SEL1L, USP10, XBP1, ZSWIM4, ZNF267, ARL17A, PLCXD1, SLC26A11, CCDC157, SF3B2, NLGN2, RPGRIP1L, METTL22, SLC37A1, SCARF2, USP11, TRHDE, PDE4A, ZNRF1, MBD1, EPB41L3, POLRMT, UBE2I, PDCD2L, KLK7, KIRREL2, SPRED1, BMERB1, CAMTA2, ZNF441, BAIAP3, RWDD2B, ZNF667, PFAS, DYRK1B, FZR1, SACK1G, ZBTB25, RASL10A, NETO2, LRRC57, SACS, ASPDH, NUDT10, CKMT1B, C19orf12, SLC38A8, SMARCA4, RNF157, MSL1, PNMA3, IGF1, THOC5, UBR7, CMTM1, NUMBL, PSMC4, GID4, NSMCE3, RSPH14, AHSA1, AP1B1, FSIP1, ANO4, KCTD2, ANKS1B, PGAM5, DLG3, THYN1, TUNAR, CACNA1A, ZNF551, SLC17A7, LIN52, UNC45A, ZNF567, CHM, IRS2, FAM219B, RHBDL1, SLC16A7, PPFIA3, PROSER3, SIPA1L3, DHX40, UBE2Z, GATD3, XK, MBTPS2, TEX30, FANCA, CELF6, GPR173, DNAAF9, PANK2, APP, MESP2, SUGT1, DDX28, RNF215, PBX4, CBX7, CBX4, KLHL42, PGBD4, GLRA2, ZNF563, CHRNA4, ZNF174, CDKN2D, TTI1, ZNF774, HEMK2, CELF4, SLC38A1, PRMT1, TMEM132D, PHLDB3, AP2A1, HS6ST3, SLC35E1, SKA1, GGA3, TAFA5, NIN, MEIS3, PIP4K2B, ZNF675, ZWILCH, SEPTIN5, PARPBP, VAPB
Column: elife-70779-fig8-data2.xlsx-Raw_enrichment_results-Unnamed_1055
Caption: of the adjusted p-value of each term. See also Figure 8—source data 1 and **Figure 8—source data 2**  Enrichment results of the genes in the consensus module (colored ‘turquoise’)

Genes (208): NEFH, ZNF93, SLC35G6, OXGR1, PDXDC1, NPHS1, KLHL22, ADAMTS5, EPB41L1, MAPK3, ZNF233, PRPSAP1, CARM1, ZNF181, CFAP410, GABPB1, PHLDB3, GLB1L3, ZNF546, ZFP28, ALG12, DMWD, TRMT61A, CCT8, MBD2, STMN3, NOVA2, NT5DC3, CMTM4, RCCD1, CNMD, GNAS, TMEM200C, ZNF575, RNF215, ARK2C, MINAR1, ZNF814, CPT1C, SLC17A7, TTLL1, GALC, DHPS, TIPE1, MAP1S, SMIM17, TTC7B, TBC1D16, TAFA2, B9D1, CDIP1, RAPGEFL1, ZNF154, PCDH19, CHRNA7, PVALEF, VPS35, ZFP1, SIM2, FBXL14, EIF1AX, RPP25, RAB11FIP3, EGLN2, RIMBP2, PACS1, AKAP5, ZFP3, FGF22, ADAT1, BLTP3B, SYNGR1, UNKL, SLC8A2, CCNE1, HS6ST3, MFSD12, C14orf132, KLHL42, SLC12A6, CLTC, NSF, GINS3, MED26, GNAZ, GGN, FBXW8, TMEM117, ACOT4, DKC1, USP27X, KCNQ2, CPAP, ZNF681, DIAPH2, SEC14L6, PTHLH, GDPGP1, AP1B1, LRRC28, PJA1, KIAA0513, ANKLE2, PHOSPHO1, SPTBN4, MBTPS1, SLC9A6, ARVCF, TBCD, ACTR5, ATF5, VWA8, ACAD8, AAGAB, GRB2, ARMC7, LRFN3, PNMA6A, TSLIG3B, SYAP1, GNPTAB, ATXN7L3B, UNC45A, IRF2BPL, USP7, ZNF597, BAIAP3, EFNB2, SPC24, SPIRE2, KREMEN1, AMIGO2, TVP23A, SIPA1L3, DCC, MRM3, PITPNM3, ZNF41, STK26, C2CD4C, TINCR, RANGRF, ARIH1, NRXN3, GPR176, SKA1, ALG8, SYNE4, ENDOV, LAMP5, PNMA8B, SLC25A14, HUNK, GPR173, ZMYM3, ARHGEF7, NF2, UNC79, HAUS2, PKNOX1, PKD1, ITFG1, PSMC4, CDKN2D, MPPE1, CA4, SLC9A7, GRIK1, FTO, SYNDIG1L, ALKBH5, CDYL2, EIF2S3, ALPK3, SMARCA1, PALM3, CDK16, LASP1, LRRC4B, MAGIX, ESRP2, ABHD12B, TSPYL2, ASIC1, ZNF829, RAB3D, DCAF12L2, WDR24, KLK10, RNF24, SCAF1, SMIM10L2A, NUDT11, ZNF563, ATRN, CEP76, TBC1D22A, ZSWIM4, SUDS3, EID3, ASMTL, CKMT1A, LIG3, GLYR1, STXBP6, ZNF77, SPINT2, PYGB
Column: elife-70779-fig8-data2.xlsx-Raw_enrichment_results-Unnamed_1056
Caption: of the adjusted p-value of each term. See also Figure 8—source data 1 and **Figure 8—source data 2**  Enrichment results of the genes in the consensus module (colored ‘turquoise’)

Genes (205): MYPOP, PARPBP, TESC, CCNDBP1, CLCN7, CYGB, UNKL, QTGAL, KPTN, FBXW9, PCDH8, SEH1L, DPF1, TIAM1, TMEM38A, ATP8A2, JPT1, PHKB, ZNF470, PIP5K1C, MCAT, CABP7, ATP2B3, SMARCD1, ARNT2, OCRL, MGAT3, ZSCAN1, WNT3, LRTM2, CLCN5, LTBP2, RAI2, GLB1L3, RASGRP1, MOV10L1, OXGR1, NPTX1, AFG3L2, TEX29, CSTF2, FSCN2, DNAJC5, SYNJ1, ADRA1D, TRIM9, THOC5, NALF1, SGSH, RPS6KA5, TPTE2, KCNC2, ZNF585A, NHSL2, HLCS, CDK16, EDN3, LASP1NB, TLE6, NELL2, CDC6, RAP2A, U2AF1, USP11, PTHLH, SPRED3, WDR76, VSIG10L, PPM1H, TINCR, HSP90B1, PALM3, SPTB, DGKH, DLGAP4, EVPL, ALKBH6, RCCD1, GSE1, C19orf12, PTPRM, HEMK2, ZNF575, LTBP4, SEL1L, PPP1R16B, LYSMD4, SHC2, MED31, NDRG4, PNMA8B, BEX5, KCNN1, GGN, POLR2A, IFT38, ADISSP, CARM1, RRN3, BBS4, GINS1, ZNF48, NEFH, SRRM4, MGRN1, SEC14L6, PTRH2, SHANK1, SLC47A1, ACTR6, ZNF814, DHPS, SLC35E4, TCF25, ZNF382, CCDC91, AP1B1, ASB2, BAG5, MIEF2, MAGED4B, ST8SIA5, SCAMP5, ASMT, TAFA5, SAFB, ZNF546, ZNF30, CALM3, PLA2G15, NLE1, ZNF780A, PRKACA, PLPPR2, USP35, TIMM22, GNAO1, PNMA1, GSKIP, HAPSTR1, NUP88, B9D2, ELAVL3, C15orf61, RPS6KA3, MBD2, CIPC, PRC1, LPCAT4, NTRK3, ZNF285, NOVA1, URB1, EIF2AK4, RAB26, SCAF1, HS6ST2, RAB27B, NPIPA7, BCR, TANGO2, SCG5, FGF13, GPC3, ORC6, XRCC1, CA7, SYN1, TSPYL2, PDK3, ANKRD27, DMXL2, YIPF2, MYH10, PRMT1, NALF2, METTL22, PI4KA, NOPCHAP1, MMP17, TMEM106C, CENPN, KLC2, AP2A1, CLEC16A, KCNC3, SPATA7, SMARCA1, FBXL16, SUMO3, ISM1, ZNF304, VAT1L, IQSEC2, GGNBP2, NXPH3, SYNE4, APPBP2, PIGQ, ZNF682, PALM, SYP, HSDL1, GLB1L2, BRCC3
Column: elife-70779-fig8-data2.xlsx-Raw_enrichment_results-Unnamed_1057
Caption: of the adjusted p-value of each term. See also Figure 8—source data 1 and **Figure 8—source data 2**  Enrichment results of the genes in the consensus module (colored ‘turquoise’)

Paper: PMC9005191 (part 95 of 167)
